Paper: PMC11317512
Source: Rummagene, which extracts columns of genes from supplementary tables. Genes are given as human symbols even where the study used another organism, and not in the table's order.

Column: 41467_2024_50880_MOESM1_ESM.pdf-2-VCAN
Genes (70): CCDC191 SAT1 TOP2B TMEM40 CTSG SPI1 HBB IL3RA TMCC2 CAVIN2 HBA1 PCDH9 MT-ND6 SLC25A37 TNFRSF17 JCHAIN SEC11C NEIL1 CRELD2 H2BC11 LILRA4 C1QC H1-0 FTH1 HBA2 HBM UROD PRDX4 DERL3 ELANE AHSP S100A12 ESAM PPBP PRDX2 GYPB MPO APOE VPREB1 MYL9 CA2 RHAG LIMS1 CA1 IRF4 HMBS ACRBP GYPA AZU1 CLEC4C C1QB SOCS2 BACH2 TUBB1 GP9 DNTT HBD SLC4A1 CTSS S100A11 PRTN3 H2AC6 CD14 ACSM3 ALAS2 GNG11 SELENOP HEMGN TYMP CMTM5

Column: 41467_2024_50880_MOESM1_ESM.pdf-3-CD79A
Genes (12): CD38 MME SDC1 IL4R CD34 CD19 SPINK2 TNFRSF17 DNTT VPREB1 FCER2 CD27

Column: 41467_2024_50880_MOESM1_ESM.pdf-4-CD3
Genes (15): CD7 IFIT2 XCL2 KLRD1 KLRC1 GZMA GZMH CXCR4 GZMB NKG7 IFIT3 GZMK JUNB XCL1 NCAM1
